Paper: PMC6402526 (part 2 of 2)
Gene lists read by software from the paper's tables and supplementary files (Rummagene). Names were converted to human gene symbols, whatever the organism studied; row order is not kept.

Column: aging-11-101823-s005.xlsx-down_AP_vs_BP-Unnamed_17
Caption: the levels of lncRNAs in white males (1807 lncRNAs; Figure 1B; Supplementary Table 3, **Supplementary Table 4**)
Genes (346): EMX2, SLC25A34, ADRM1, DUSP19, GPHN, NEK8, SLC9B1, MATN1, SPNS3, BMP7, OR4F16, LRRC75A, LSAMP, ARHGAP15, SELENOH, PCMT1, MAPK6, LAP3, ZRANB1, SLC15A1, IL17RC, NUTM2A, SUPT4H1, SRSF4, GPC6, TMEM82, DICER1, XKR4, PLCB1, TEX261, SCAND3, VPS52, RNF217, SGO1, NPIPB3, NTN5, TUB, RBM5, RABEP1, RHBDF2, LOXL1, DPYD, MUC20, PEBP4, CFAP157, CACNA1H, PSMD5, CDH12, CELF2, GRM3, APOBEC3G, CD82, SCNN1D, DCUN1D2, DPP10, IL32, TRIM73, INCA1, DCDC1, ZW10, OR52B2, NRXN2, PTPRE, DARS1, ZNF747, L3MBTL2, CTNS, TAPT1, LRRN2, GRHPR, POTEH, LYVE1, FGF1, MARCO, OR56B4, MYRF, ZBED3, PTEN, TRPM7, WWC2, FXYD6-FXYD2, ACTN1, ITGA9, LASP1, ANKRD6, NUP107, RAB4B, GCC2, LDHB, SLC16A1, CHID1, GAS7, PNPO, SMPDL3B, LIMS3, CDH13, RPL34, RAB30, C4B, SLC24A3, SSH2, DCAF8, ZNF341, KCNG1, PCBP1, AGPS, VPS26C, RAD50, NECAP1, OR4F29, OR6C70, EGLN2, PLXNB3, TCERG1L, NR2E3, SLC35F3, KLHDC1, DNAJA4, ITSN2, FRMD6, NARS2, TSPAN4, FAM120A, PELI3, ACSF3, PPP4R1, PEDS1-UBE2V1, ANKRD34C, OR10J1, FAM3D, OR2A1, SLC25A19, CASTOR2, ZNF608, CFAP100, ZNF84, IRAG1, RRM1, TCF7L2, MMP25, AHI1, FNDC7, DYNLRB2, WDFY3, CCDC107, PAX8, RNF43, CTAGE6, ALG8, TTC7A, EVX1, TWF2, ATG10, PTP4A2, TMEM184B, RUNX1, AMFR, UBQLN1, CISD2, COG7, HEY2, UNG, EIF4ENIF1, KANSL3, MTUS1, CFTR, ACKR5, SNRPB2, SLCO4A1, BRD2, PSD4, CSNK1E, SLC6A17, BTBD18, CA11, UPK3B, ZSCAN18, ARHGAP44, HOXA13, DDX11, NFYC, QTGAL, FRAT2, HOXA3, ENC1, TOB1, MEF2C, SCARF1, ENTPD1, CDC27, SLC3A2, IL1R1, CD48, FXYD6, COLEC11, MYCN, IKBKB, COBLL1, ZNF512B, TCAF2, XKR5, PRKD1, MDC1, ITPR1, EEF1D, ASH1L, TENM2, SOCS2, HSBP1, NEDD9, FNDC10, TMX2, RFPL1, ATP13A3, PSMD9, REL, CLPB, TPBGL, ADAMTS16, WWOX, ARHGDIA, CLCN7, MCPH1, SYT13, CNBD1, POLR1H, PLD5, FTO, FERD3L, CYP11A1, PHF20L1, DNPEP, LRRC59, SLC47A1, ZNF75A, MED8, GOLGA8B, DIPK2B, OR6C2, PIEZO1, ADARB1, MIA3, ERICH3, LAMA2, DAP3, LPCAT2, C4A, EVA1A, TP53TG3C, AIDA, PRSS55, DYNC1LI2, PEDS1, CYRIB, RASSF8, CLDND1, HOXC9, ST3GAL5, JAZF1, XKR8, DENND2B, PPFIA2, TOLLIP, GOSR2, DRC11, ZFAND2A, LDB1, PALD1, TRPM3, C1orf174, FKBP14, ADAMTS17, VPS53, ARMC5, PRUNE2, MTRF1, OTP, DPP6, GRAPL, HNF1A, LMX1B, BTG2, SEC62, PTGER3, BDNF, BMP2K, MLEC, CTNND1, CAPZB, IQSEC3, OR2A42, EPHA4, SEMA3F, KRABD4, C5orf34, RAB1B, EBF1, ADGRD1, LMCD1, TUBA4A, BCL2L13, CLSPN, PTP4A3, DPP3, RB1, GAB2, PCBP2, EI24, NT5DC1, VEPH1, NT5C3A, ABHD2, DNAJB13, OXCT1, TRIM41, PRKCZ, TRPM2, ZNF775, LINGO1, NANP, ARHGEF5, ARHGAP23, CTCF, KATNIP, AGAP5, SH3RF1, ASIC2, IP6K2, KSR1, HDLBP, HOXC4, MYH7, FLOT2, NRM, PTRH1, CIBAR1, ARSJ, CEP83, RAP1A, OCA2, TTC39A, OR4F3, RIMBP2, SPATA31D4, HOXC6, RAB6C

Column: aging-11-101823-s002.xlsx-up_Y_vs_O-Unnamed_17
Caption: lncRNAs were significantly altered with human age in white males (1938 lncRNAs; Figure 1A; **Supplementary Table 1**)
Genes (350): CLDN14, PPP2R2D, RUMY1, MFSD11, ALKBH5, ATF2, GASK1B, ATG7, PDE4DIP, TMED7, FBXL13, RBM26, TRIM39, ITGA6, PDPK1, APBB1, STX3, DENND3, P4HTM, MMP25, RASGRF2, MYO15A, TRIM73, ANAPC16, ZNF710, WDR81, RNF139, PPP4R1, PRKRA, KIAA1217, SPOPL, GLRX5, KCNK15, ANKRD6, PAX8, STEAP1B, CHMP3, USP7, DHX35, RHBDD1, TMED7-TICAM2, ZNF528, METTL23, BUD23, KCNB2, SHC3, ARIH2, ZNFX1, SIPA1L1, FARP1, KDM8, PABPC1L2B, RNF157, NFE2L2, RITA1, THY1, MTERF4, FOXJ1, CBFA2T3, IQCC, ERBIN, IFITM3, RB1, SLC35E2B, C10orf95, EIF2AK3, TMCO6, SVIL, LRRC8C, FCRL3, RAB1B, PSMF1, GALNT2, SPDYE1, DNAJC3, HIKESHI, EOLA2, CKAP4, GNG5, WDR77, ENY2, SPINT1, EDRF1, CCND2, KANSL1, DPH5, BOLA3, LUC7L2, SEMA6A, CHD2, RABL2B, PDK1, BCL2L1, KLRD1, TM4SF19, MLLT6, RNF144A, PCED1B, BTG1, ACTN1, KLHL38, NUDT16, ACSL5, PSMB8, ZNF18, UBTF, WARS2, TIPARP, ZBTB37, ADAMTS16, RCC1L, SLC20A2, TBC1D2B, MAT2A, PLCXD2, NDUFA2, PHLDA1, HOXD3, ITGB3BP, EHBP1, HAND2, IFNG, DNAH9, HOXA2, USP17L3, FBXO46, TMPRSS4, NAV2, CACNA1G, TSNAX, HEATR1, PRSS21, TICAM2, PVRIG, UBE2V1, USP17L8, NFKB1, GHRL, NIPBL, ARHGEF35, PELI3, ZNF143, SLC22A23, ZIC4, DMAC2L, PSMG4, POU2F2, TPT1, RPL37A, DHRS13, NOTCH1, CA2, SAP30L, AGPAT4, PEDS1-UBE2V1, CEBPZ, A2M, KREMEN1, CCNQ, UXT, SMCHD1, UFC1, SLC5A2, SLC9A7, ZNF674, DPP3, RGL4, CCDC18, TAP1, FAR2, DIP2A, TRIM52, SLC25A24, ASMTL, CCDC28B, TGFA, SAT1, OGFOD3, EXOC2, CLN8, IL26, VPS13B, SNED1, CNTF, PPFIA1, DLG3, STXBP5, PITPNB, FIS1, CLK3, CBR3, POMT1, KCNJ15, KHDRBS2, MICAL2, ABCA1, EFHD2, ZEB2, SPATA9, GLYCTK, RNF103-CHMP3, MBP, IDI1, ATP13A3, HAPSTR1, MAN2A2, SLC3A2, GMEB2, IRF2BP2, MUC20, TSN, FAM111A, RUSF1, ZBTB46, TBC1D22A, GJA9, IQSEC3, AMZ2, DCPS, SRSF1, SDK2, ATAD1, SLC24A5, ZFP91, LGALS8, FRG1, SUN2, WARS1, PRPF40B, ZNF598, GABPB1, GNB5, POPDC3, EDIL3, LYVE1, VWA5B1, SCOC, RALY, NPPA, HSF2BP, SNRK, SCMH1, ARHGDIA, CWC22, SLC12A2, PGAP6, ARHGAP5, NDUFB2, ZNF891, DNAJC19, KLK2, PNPO, RIMS4, NR1H2, SLC28A2, IRAG1, LYRM2, COA6, ZMIZ1, TES, NKAPD1, CNKSR1, CROT, ATPAF2, ZNF516, PSPC1, CHKA, SORD, OR2A42, LCMT1, PDE5A, ARRB1, PCBP1, AMT, ARIH1, KMT2E, HERPUD1, SIRT5, CSTF3, G0S2, ZNF205, RBM39, TRAF3IP2, MICOS10, QKI, BCL7C, WDR11, TTC39C, DLGAP1, NICN1, TRNAU1AP, SESN3, GNAS, ZNF407, PAXIP1, MAPKAPK5, ACTG1, STAG3, IFT27, CD44, BLOC1S2, DR1, LRRC75A, POLD1, MICOS10-NBL1, ERCC6L2, RBBP6, CATSPERB, CCL3, PRKAG2, ZMIZ2, CYP11A1, ELOA, EXOSC10, PATL1, FMC1-LUC7L2, SLC30A4, DNAH2, PLEKHM1, SRSF2, RAB30, ZNF107, ZNF862, TIMM8B, ASCC1, H3C8, ST3GAL1, CCSAP, MMP19, PAPLN, SLC9A3, LENG8, PCMTD1, PCDH15, HS3ST3B1, TCP11L1, HEXIM2, ALG2, WAPL, OR2A1, OTUD6B, DMTF1, RNF32, PRMT2IP, MYCBP, UBE2D4, MYO5C, LIMD2, ZNF341, INPP5B

Column: aging-11-101823.nxml--Increased_in_Above_Poverty
Caption: ****  Top changes in mRNA abundance with povertyGene SymbolETS1AMMECR1LCDC14BDDR1NANOGSOX12MBD3L1GTPBP3SLC18A3ZDHHC8C20orf152DCNSYT4PTF1AFAM153BMAGEA6CPSF1DCTN1CT45A1CPN1
Genes (19): ATRAID, OAZ1, SAT1, JTB, HLA-DRB1, CLEC4E, CUTC, EIF1AY, IL1B, CCL3L3, HLA-DQB1, NPM1, SMYD2, RPS8, TREM1, NFKBIA, CIAO2A, CST7, ISCU

Column: aging-11-101823.nxml--Unnamed_4
Caption: ****  Top changes in mRNA abundance with povertyGene SymbolETS1AMMECR1LCDC14BDDR1NANOGSOX12MBD3L1GTPBP3SLC18A3ZDHHC8C20orf152DCNSYT4PTF1AFAM153BMAGEA6CPSF1DCTN1CT45A1CPN1
Genes (19): MBD3L1, CNBD2, PTF1A, CPSF1, SLC18A3, SYT4, ZDHHC8, NANOG, AMMECR1L, DCTN1, CDC14B, GTPBP3, CPN1, CT45A1, DCN, MAGEA6, DDR1, SOX12, ETS1

Column: aging-11-101823-s003.xlsx-Sheet1-Unnamed_17
Caption: altered with human age in white males (1938 lncRNAs; Figure 1A; Supplementary Table 1, **Supplementary Table 2**)
Genes (360): CYB5D2, TMEM218, IQCH, FAM120A, C5orf34, SLC25A34, ATP13A3, TSN, SETD4, RCAN2, KCTD13, SLC8A1, ALG8, OR6C70, MTUS1, LIAT1, GCC2, ADAMTS16, CTNND1, BMP2K, RAB1B, LOXL1, TMEM11, TMEM132D, DMXL2, LINGO1, PCSK1, PDE5A, GPR146, COX20, INTU, OR6C2, DICER1, MAFG, CABP1, METRN, OTP, SELENOH, SPATA31A5, HCAR3, ZNF512B, MIA3, CFAP157, NEK8, SERINC4, HOXA3, FOXG1, PRKCZ, DCDC1, C15orf61, SUPT4H1, GGT1, CHRNA7, MED8, BTBD18, CTCF, DNAJA4, SKAP1, ELFN1, NT5C3A, SLC35F3, TPT1, OSTM1, WWC3, HOXB6, MYO1D, OR4F16, UST, MUC20, ACKR5, ACTN1, GNAS, SLCO4A1, WWOX, RIMBP2, LIMS3, PITPNM2, AHI1, SLC9B1, NUP107, GRHPR, FAM111A, TCAF2, OR4F29, TUBA4A, RAP1A, CD274, CLCN6, TMEM82, OTULIN, KSR2, NAV1, DHRS4, PFDN1, TRAF7, XKR4, LSAMP, SGSM3, TICAM2, ST3GAL5, MMP25, SLIT3, PSD4, RNF217, EVX1, GRID1, VPS9D1, NNMT, TMEM184B, TM4SF19, FAM151A, FHAD1, GRAPL, MAGI2, SPATA31D4, TMCC2, EIF4A2, COPB2, ITPR1, GPHN, MSTO1, NSRP1, DRC4, PCBP2, LRRC59, CD82, CFTR, FGF1, DRC11, OR2A42, CDC27, TEX14, ARHGAP15, DYNC1LI2, CYP11A1, SLC38A9, ARHGAP23, PPFIA2, RABL2A, SLC3A2, TMX2, COL25A1, PEBP4, KSR1, CTTNBP2NL, HSFY1, TENT5A, WDR7, APOL3, OR2A1, CD248, CREBZF, GAS6, CTAGE6, PCBP1, IL17RC, EBF1, B4GALT1, TTYH2, COG7, KCNG1, LPCAT2, REL, PSMD9, VWA1, PALD1, PTRH1, SOCS2, CHID1, IQGAP2, TCF7L2, CLCN7, RPL34, POTEH, EPHA4, C2CD4D, PHF20L1, POU5F1B, FAM3D, BCL2L13, TTC7A, OR10J1, ZNF775, PITPNA, DGKA, ANKRD34C, SRSF4, TAPT1, UNC5B, PAX8, ENTPD1, SBSPON, RHD, IL1R1, LMOD1, ZNF341, EVA1A, SGO1, UTY, CABP7, CIBAR1, HOXC4, SEPTIN4, RABEP1, FERD3L, PHC3, DYNLL2, C4B, PRSS55, PPP1R36, CYRIB, PGAP2, ST20-MTHFS, MYO3B, ARHGEF5, LRRC75A, EMX2, FOXK2, KATNIP, OGFRL1, CLEC4A, PLCB1, TOB1, ZW10, MYCN, ERAP1, EIF4ENIF1, HOXC6, PLXDC1, RFPL1, SMPDL3B, CRNN, SLC6A17, KRABD4, OCA2, HSFY2, LYZ, AP1G2, ZNF689, RHBDF2, TRAPPC8, DCUN1D2, SLC44A1, FKBP14, MYL12A, TENM2, TOLLIP, RASSF8, ERICH3, SLC7A7, MYOT, GRM3, TUB, KCNIP4, NRXN2, TM4SF1, UBA6, SERF2, TRIM41, CAMK4, HEATR4, RB1, ZFHX2, SSH2, TMED7-TICAM2, XKR8, DAP3, DENND2B, SEMA6D, ZNF608, SPATA31A7, SLC24A3, IQSEC3, ABHD2, C4A, TMEM202, UBQLN1, LAMA2, BTG2, SEC62, RPS6KA2, RNF43, MTRF1, UNG, PMM2, DHCR24, MSLN, FTO, ASIC2, CFAP418, PIEZO1, THTPA, AIDA, MDC1, CNBD1, ENC1, GPC6, MCPH1, DIPK2B, RAB6C, RAB30, TRPM3, PTGER3, NHS, SPNS3, CDH13, THOC7, HAND2, FRMD6, GHRL, PTEN, WDFY3, PTP4A2, ACOT11, MAPK6, PRUNE2, PTP4A3, ZBED3, VEPH1, HMMR, BNIP1, NNT, ARHGAP44, DNPEP, TCERG1L, CASTOR2, CARHSP1, TLX3, HEY2, GALNTL6, OR4F3, NFYC, PLEKHM3, CD48, TRAF3IP2, PTN, CISD2, CLSPN, MEF2C, CTNS, ENG, RUNX1, AGAP5, LRRN2, ZBTB16, SLC29A3, PRKD1, CEP250, MYH7, ELL2, DARS1, APOL2, NPIPB3, NPPA, GSK3B, SLC22A15, CHLSN, F2R, DYNLRB2, PLIN2

Column: aging-11-101823-s009.xlsx-Sheet1-Unnamed_8
Caption: age and poverty in white males (Figure 4A,B; Supplementary Table 6, Supplementary Table 7, **Supplementary Table 8**)
Genes (1071): CDK7, ABRACL, METTL3, CDC42EP3, ATP5IF1, KIZ, MCPH1, C20orf144, ZRANB2, RNF114, GABARAPL2, CCDC167, ARMCX5, ZCRB1, LIF, TAF1D, DDX5, UCHL5, PSME1, ATL2, NAA10, NQO2, CCDC34, SEC14L1, ARPC3, EIF4E3, TTYH3, AMZ2, DENR, GNLY, PYCARD, EIF4EBP2, GGNBP2, POMP, APAF1, IL1B, TSGA10, TTLL11, ZMYND8, CFLAR, PPP4R2, CCL3, PAG1, PHF14, IL32, CD37, SVBP, CEP170, REEP3, ATP5MG, KLC1, PDCD7, HSBP1, PCNA, NDUFA11, PITPNA, GON4L, MAP4K1, RESF1, DALRD3, UBE2K, ZNF675, MDP1, SUPV3L1, NDUFA13, CREM, RNASEK, ETNK1, SERBP1, HUS1, ZUP1, CES1, ZNF24, ISG20, ARPC1B, ZNF467, EIF1, RHOH, PTPN6, B3GALT4, RTCA, DAD1, HYI, COQ2, RPLP2, NDUFB2, SMDT1, NFYC, SSB, NEMP2, SYF2, TCTN1, ZNF140, PRSS23, CYRIA, MOSPD3, PLSCR1, AKAP13, CSF3R, CTC1, LEPROTL1, PHF10, RPL35, SETD9, RBM12, RPL22, DDTL, CHCHD7, ZNF439, CASP12, TNFSF10, ATG3, RNF212, RNASEH2A, ZNF281, ASAH1, HLA-DQB1, ARMCX3, TCP1, COX8A, EXOSC1, CSF2RA, PEX16, IFTAP, PAIP2, CLIC3, AMY1A, SLC16A5, POLR3C, CHPT1, PIAS2, IFT27, TXNDC9, OST4, ZNF510, MASTL, RAP1GDS1, OR2B6, WIPI2, DFFA, CEP15, ORM1, ASPRV1, PTPMT1, TMED5, G0S2, LGALS8, USP7, DERA, STARD10, NUS1, TMEM256, RPS8, TTC32, TXNL4A, PTPRC, ANKRA2, SOD2, LYPD2, TSPAN15, SKA2, COMMD1, PPP1R7, ZNF430, EXOC1, PSMG4, TXNDC17, PPIP5K1, ZNF676, PDK3, ZSWIM7, ATP5MJ, ZNF254, SRP9, ACAP1, ERH, FGFBP2, PSMG1, TFDP2, PFDN5, EIF1AY, RNF149, ISCU, DENND5A, UXT, CTAGE9, MRPL54, CSNK1A1L, HOXB4, GPS2, STX8, RPS27A, HEXA, IKZF1, CHCHD5, ZNF706, RBM41, GTF2B, HPGD, RGS2, RPL36, GOPC, APEH, COX11, LAMTOR3, SELENOI, CTSC, STK17B, HNRNPDL, FUBP1, TRAF3IP3, ZNF98, ATE1, RPS28, TMEM186, HCAR2, CALHM6, CKLF, HBB, DEK, SNU13, GNG5, SNCA, RBBP6, VWA8, IDH3G, MRPS28, TASOR2, ZYX, GNG11, GID4, RBIS, CSNK2B, CLTA, PAGE2B, DDIAS, ZNF92, ABCF2, CLEC4D, HNRNPD, GPR160, TMEM248, AKTIP, BRMS1, STMP1, ATP5PD, PYHIN1, PLPP5, PTRHD1, NKAPD1, JPT1, VGF, HLA-F, NOMO1, ECI1, CDC123, ZNF85, RPAIN, IK, VRK1, LHX3, N4BP2L1, ZNF200, EML4, RPL36AL, NIT2, CPSF2, GPCPD1, DNAJC15, RIOK2, NFKBIA, CETN3, DEF8, CYLD, CTDNEP1, NGFR, IMMP2L, GOLGA8B, RPS16, ZMYM5, MRPL11, SYS1, PSMC6, RIC3, EFCAB11, OSTF1, H2AZ2, COA5, SULF2, CAMK2D, ATP6V1E1, DTWD1, AGFG1, SENP7, EXO5, NKG7, ACSM3, SRSF3, NHLRC1, CPT1A, CASP10, TRAF1, ANAPC7, CTSW, EDF1, SECISBP2, SSR1, CLIC2, DPP4, ARRDC1, CYB5R1, MS4A7, RNF141, ITGB1BP1, ETHE1, UFD1, TBC1D19, LACTB, UBE2F, RHOB, EWSR1, CAPRIN1, COX16, DPM3, TMEM187, CHML, EXOSC9, CIRSR, H3C4, BAG1, DCAF13, SEPTIN10, RBX1, TM4SF18, RANGRF, DNPEP, MDFIC, ERCC1, EMC7, ZNF511, CST3, NMD3, CREBZF, GTPBP4, KRTAP19-2, NOP14, SELENOF, LXN, RPL10A, NIPBL, SUB1, VIRMA, ZNRF2, NMB, CHMP3, PSMD2, GLI3, ZNF780A, MAPKAPK2, CAPNS2, ANKHD1-EIF4EBP3, CUTC, MMADHC, ZDHHC2, S100A13, RMC1, PDCD10, PET100, CD164, TATDN3, MYBBP1A, POLR1D, TAF9, INO80C, JUN, NDC80, VPS35, MRPL33, CDC42, UQCC6, CRIP1, UBE4A, IRF9, ARID3B, RBM4B, NDUFA2, ATP5PB, RBM7, SEPTIN6, MRPL49, TIMM13, TBXAS1, CRCP, TPI1, HLA-DPB1, MAP4K4, CTSZ, RAB5C, CCDC28A, FBXW4, BUD31, BZW1, ATP6V1E2, NGLY1, STAT1, PECAM1, CST7, PCED1B, ARLN, RAB4A, SELPLG, FAM162A, AFTPH, PSMB4, SRSF11, SMS, MAP3K4, NCF4, METTL5, BORA, CBX3, LDHA, CD8B, PSMA7, CSTF3, ACYP2, DYNLRB1, NDUFA7, ZNF732, NACA, HDAC5, PSMD8, UBXN2B, MRPL21, ZNF267, HNRNPC, IDH3B, LSM5, FXR1, S100A9, AMIGO2, SGTB, TOMM6, RABGGTB, NDUFA8, HLA-DRB1, BOLA3, UBE3A, DDX59, DIP2A, RPS17, EMC8, RAD51C, AIP, RNASEH1, YKT6, DPH3, NPC2, HMGB2, PFDN2, PHF19, ISCA2, ERICH1, MPHOSPH8, ZNF253, SUPT20H, CES2, ADH5, NDUFB3, DLG5, HNRNPF, KRTAP19-8, SARNP, GK, SPAG8, MCUB, GIT2, ANKRD37, REPIN1, BTG1, ARPC5, IFT57, RSBN1, VSTM1, CAMLG, JAKMIP1, EIF4E2, PSMB5, TINF2, ZNF518B, RASA4, AAMDC, DYNC2LI1, KCNK7, AZI2, HAX1, EIF2B3, VAMP2, ABL1, SAP30L, ATP5MF, ASF1A, ATP6V1D, SH2D1A, DYNLT2B, TFAM, ID2, RSRP1, NACA2, UNC50, MRGPRG, CENPW, GNB1, LUC7L, NPB, AKIRIN2, KAT8, SRGN, TMSB10, ZNF700, HAUS1, TOMM5, PRKD3, RAC1, CHMP5, MRPS11, IFIH1, PAF1, SIVA1, FAM229B, ARHGDIB, NSA2, HDAC8, CIB1, ZNF100, SGCE, POLR2K, IL16, CLEC4E, RPS6KA5, LILRA5, IDS, CCDC183, CLEC7A, CRY1, LAPTM4A, PTPN2, TBCB, STX4, GTF2H5, TATDN2, SPCS3, RGPD5, ZNF595, PTPRJ, LILRB1, ZNF429, TM7SF3, LRTOMT, NSF, LDOC1, H4C1, ZFP2, TREM1, LSM3, MPPE1, MAGOHB, GOLGA8A, CAPNS1, ATP2C1, CD53, CCL3L3, UTP23, ACOT13, CDY2B, RBBP4, BCCIP, RNPC3, PPBP, BACC1, NDUFS5, SELENOK, PITPNC1, RPL23A, SF3B6, NSUN5, MBD2, DTNBP1, VRK2, CD74, CYB5A, NOP10, RGCC, ZNF331, ARHGAP15, LST1, IGSF6, TLR1, SGO2, EIF1B, TFB1M, HECA, FAM50A, APRT, CNPPD1, CD58, CHIC2, CARD16, TCF25, IFI27L1, ITGB3BP, DPP8, IL18BP, ANAPC11, TSR3, UBA52, MFF, KRTAP5-9, COPS4, ATP5F1E, OAZ1, PGP, NT5C3A, CGRRF1, FAAP20, H1-2, SAT1, SREK1IP1, CAMKK2, RPS15A, ABHD12, KIAA2013, S100A8, COMMD5, OR10C1, ALG13, BRIX1, MOB1A, PRDX5, FTH1, SAP30, EPSTI1, TIMP1, CYTH2, PRDX6, LIN7A, THUMPD3, DIAPH2, MED10, PRR21, KIN, PUS1, DNAJC4, ANXA1, SEC61G, ACAA2, C3AR1, TYROBP, TSPO, GSTO1, RAB10, NDUFB9, TNFSF13, TPM2, TUSC2, AP1S2, PLBD1, LRRC8D, ADGRG7, GEMIN2, RNF8, FBXO25, BEX4, GCA, BEX5, CS, DNAJC3, DNA2, KCNE3, HSCB, FAM133B, TEFM, LAMP2, NUP37, TCF3, CCL4L1, ATP11C, FLI1, HAUS3, LMNB2, MNAT1, SERPINF1, CD163, NAXE, JTB, PPP2R2B, TMEM60, RPL41, NPM1, PAPOLA, C15orf40, UPP1, SOD1, PLGRKT, CD96, TSTD1, SEC61B, ZCCHC10, CASP4, PODXL, BLOC1S2, NFU1, LAG3, SH3BGRL, P2RY2, FRA10AC1, SLC25A35, SKIC3, METTL17, HLA-DMA, LARP1B, VTI1B, LILRA2, PPIAL4A, SQOR, DGUOK, LSM14A, COA3, BLZF1, GDF11, CPED1, SRRM1, C11orf71, RPL21, LRRFIP1, UBE2A, DCPS, PRPF38A, SUMO1, NDUFA12, PFN1, VPS13B, HLA-DMB, AKR1B1, UBE2D3, LIMS1, LILRB3, TMEM192, RPAP3, TDP2, MIF, RABGAP1L, UBXN4, CWC27, DBI, XRCC5, UTY, CLEC2D, PTP4A2, VDAC3, GNAI1, PSMB6, CALML4, SCAND1, NME1, ZNF394, PSMA4, TPT1, BCL7C, MCM5, EIF3D, RAD50, COX4I1, HSPA14, LCMT1, NDUFAF5, SELENOS, PABIR2, GAGE12C, TALDO1, TCAF1, ORC3, LGALS1, LY96, SUGT1, CD48, RPS18, TMOD3, PDCD2, NUCKS1, UCN, GLG1, DGKA, WDR45, HAUS2, APEX1, USE1, VPS33A, CCL3L1, CIRBP, HSPA8, GPR132, MGST2, TAGAP, SUGP2, GOLGA5, REX1BD, AKAP3, THOC6, OLA1, REEP5, LEAP2, HLA-E, ADPRM, PML, BLTP3B, AIF1, MAX, ARL6IP5, FANCL, GNAS, SUN1, PLCL2, EBP, XCL2, CXCR4, CFAP97, PSMB3, NIT1, DUT, VCF2, HMGN3, BRCC3, CENPN, EIF3G, NAAA, KLHL7, CASP1, ARMC10, ZNF638, HEBP2, AIM2, OMA1, STAT4, SNRPD2, NFKBIZ, POLR1F, PCBP2, PTGES3, MAPKAPK3, PPIE, MTMR1, S100A12, NME7, SLC25A17, KLRC3, FARS2, NUDC, SRP19, GPALPP1, TCEAL9, SNAP23, APH1B, HIBCH, UBXN1, BUB3, USP16, ARMC8, NCOA1, TGOLN2, GSTK1, RBMS3, MYDGF, HIGD2A, APLP2, ATRAID, MCTS1, THBS4, WDR83OS, TMEM161B, UBL5, CCDC107, PDLIM1, MRPL20, GLT8D1, PPP1R12A, CAST, H2AC19, SPRTN, OTUD1, YAE1, SAMHD1, KDELR2, CD3D, CNST, LILRA3, SLCO3A1, H3C12, COX6B1, DCUN1D1, CARS1, TIMM21, GNPAT, RWDD1, BET1, SPACA9, CFDP1, L3HYPDH, DTD1, SLC25A36, TMEM50B, RAB11A, CDKN1C, C18orf32, PPIB, UBE2D2, LAMTOR2, CD52, KBTBD3, PKM, CIAO2A, RASGRP2, LRRC37A2, ENY2, MKNK1, SSBP1, CD302, CD55, PSPC1, ZNF208, C11orf58, GLA, DDX55, ATP5PF, MRPL51, SPATA19, TRABD, LGALS3, RNASE2, GIMAP8, GTF2A2, BAZ1A, ZNF626, SLC46A3, PPP2R3C, YWHAB, CLIC1, MYCN, MR1, TMEM14B, MTHFD1, DDRGK1, GLIPR2, SH3BGRL3, WTAP, BBIP1, ST7L, PWP1, SRRM5, CAPZB, HERPUD1, LYRM4, IREB2, PSMA3, EPM2AIP1, KBTBD2, FFAR2, LCOR, ZFAND2A, S100A10, TPRKB, MZT1, CTSL, PDXK, HLA-DRA, ZBTB1, NDUFS2, KATNA1, MICOS10, PRDX2, FDX1, ADAM28, ZNF404, BCL2A1, PPP2R5C, CCL18, BRI3, MAGT1, HCK, CCRL2, TRIM33, AP4B1, UQCRC2, RPL18, EMC3, PNKD, CXXC5, ALKBH3, CLEC2B, IRAK4, HCAR3, ASCL2, DYNLL1, ERLEC1, CBLL1, RPS20, DYNC2I2, P2RY10, ACTR10, NFYB, TBC1D2B, CMC2, SNRPB2, CCL4, RHEB, ZNF644, FAM216A, VAMP1, FKBP11, PLAC8, RPL15, ZNF470, TADA2A, BTN3A2, ZNF138, FAM76B, HSD17B10, PHACTR1, HSBP1L1, MRPL58, MYNN, FGD4, PDCD6IP, REV1, HCST, RIPOR2, EID3, SMYD2, ZNF780B, FKBP3, SYNJ2BP, TNFSF13B, BID, VTI1A, POLR1C, TAF12, STOX2, NBN, POLR2B, MRPL4, HERC4, JHY, SLC25A6, SF3B1, RUNX1, CACYBP, C11orf24, TLR5, DMAC2L, PPA1, MSRA, OAS1, NDFIP1, LGALS2, S100A4, SNRPF, POLR2J, PDS5A, TWF1, ADSS2, THYN1

Column: aging-11-101823-s004.xlsx-Sheet1-Unnamed_17
Caption: also significantly changed the levels of lncRNAs in white males (1807 lncRNAs; Figure 1B; **Supplementary Table 3**)
Genes (304): MTO1, USP17L8, BIN3, RNF32, FLVCR1, MICOS10, CRLF3, COX7A2, SLC30A4, EXOSC10, KDM8, IFT27, TES, STAT4, AKTIP, PEDS1-UBE2V1, RCAN3, METTL9, SPDYE1, ZNF232, PITPNB, ZNF710, VPS13B, TRAF3IP2, PAPLN, KDM4C, STIM2, SEMA6A, PRKAG3, TTC39C, SPDYE3, ZNF107, ST3GAL1, PLCXD2, HEXIM2, CCNQ, NPEPPS, KIF1C, CIAO2B, RBL2, POU2F2, IFITM3, USP17L3, GJA9, CELF2, SATB1, LUC7L2, MUC20, SIRT5, PCMTD1, ZEB2, TSNAX, ZMIZ2, RASGRF2, NENF, PDE5A, ECE1, CA2, PRKRA, TMED7, KHDRBS2, ZNFX1, KCNJ15, ZNF862, NKAPD1, PDK1, GCSH, NFATC3, NFU1, COA6, SLC28A2, PAXIP1, SVIL, TBC1D3H, G3BP1, ITGA6, RABL2B, PPP3CC, GABRP, SIPA1L1, HAPSTR1, CNOT2, ERAP1, MAPKAPK5, CAMTA1, SAP30L, CHKA, OGFOD3, BTG1, DNAH2, ARHGAP5, TRIM39, SLC9A3, MYCBP, HERPUD1, PTPRG, ARHGEF7, ZBTB46, APBB1, TRIM73, ZBTB37, FARP1, NFKB1, FAM168A, DCST1, DGUOK, TRIM52, TMED7-TICAM2, DHX35, PCED1B, MED13L, RABGGTA, RNF144A, OR2A1, GNG5, EDRF1, XBP1, GLOD4, ID2, FCRL3, HDAC7, SLC12A2, SNED1, UBE2F, TIMM8B, BAZ1A, ERBIN, ATG7, WDR77, TSN, TOM1L1, RGL4, ZNF451, TBC1D22A, AMZ2, MTERF4, NDUFA2, CLN8, MICAL2, PELI3, CD27, HOXA2, TM4SF19, PAX5, CCDC18, SCLY, DLGAP1, TMCO6, ASCC1, ZFP91, ATP6V1A, FCGR2C, RAB30, TTN, PPP4R1, UBR5, RNASEK, TCP11L1, ARHGEF33, MRPL30, ENPP4, QKI, DHRS1, BACC1, TICAM2, MLLT6, MBP, SUN2, ARIH1, LRRC75A, GASK1B, TRNAU1AP, RPL18, ANXA5, CHD2, NFE2L2, INPP5B, FIS1, MMP25, AHR, FSD2, NIPBL, DNAJC3, DIPK1B, CLEC2D, WDR81, CNTF, EXOSC4, EPHA1, LRP8, GLRX5, RBBP6, ZNF536, KANSL1, U2SURP, ARMCX6, EMC9, MTHFD1, SRP54, SLC3A2, CEBPZ, RAB18, PSMB8, LENG8, TBC1D3C, RARA, DNAH9, ARHGEF35, SENP5, BLOC1S2, DMTF1, ATOX1, DMAC2L, ITGB3BP, COX11, EFHD2, TIPARP, IQSEC3, ERCC6L2, RFX5, CERS6, ACSL5, BCL2L1, WDR20, AFTPH, ZNF674, SRSF1, STK24, SLC24A5, STX6, SPHK2, LGALS8, ALG2, CD63, METTL23, ENDOU, CIRBP, OR2A42, BRPF3, KIAA1614, MAT2A, IDI1, RUSF1, ANAPC16, PSMF1, MAGOH, CROT, SLC35E2B, MYO5C, MICOS10-NBL1, CYP11A1, PIN4, HEATR1, UBE2D4, SLC20A2, PAX8, RNF139, GABPB1, PGAP6, UBE2L3, LSM1, IRF2BP2, PDPK1, GNB5, RBM26, AGPAT4, BUD23, LRR1, DPP3, BAG4, EIF2AK3, FMC1-LUC7L2, PSPC1, ZNF18, ZNF143, WAC, ENY2, SMCHD1, CD44, TCF7, DCPS, TAP1, FAR2, SCOC, TCIRG1, KMT2E, CBR3, PDE4DIP, PLEKHA7, SATB2, NAPA, OTUD6B, HIKESHI, WAPL, PRKAG2, CCL3, CLK3, NEBL, UBE2V1, MSI1, CAST, ACTG1, PSMD6, TTC28
